Paper: PMC3429450 (part 1 of 3)
Source: Rummagene, which extracts columns of genes from supplementary tables. Genes are given as human symbols even where the study used another organism, and not in the table's order.

Column: pone.0044228.s009.xls-Table_S5-Gene_Symbol
Caption: The spots encompassed 33 up-regulated and 28 down-regulated proteins, at a fold change ≥±1.5 (**Table S5**)  The 61 regulated protein spots identified from 2DE analysis of hESC differentiation over 14 days using mass spectrometry. (XLS)  Click here for additional data file
Genes (52): CCT3 CCT6A CCT8 CFL1 CLIC4 CRABP2 DPYSL3 DSP DYNC1LI2 EEF2 ENO2 EZR FKBP4 GDI2 HMGCS1 HNRNPF HNRNPM HSD17B10 HSD17B4 IMMT INA KHSRP LDHA LDHB MDH1 NME2 P4HA1 PAFAH1B2 PAFAH1B3 PAK2 PDIA3 PEBP1 PGAM1 PKM PPIA PRDX2 PRDX6 PSAT1 PSMC2 PSME1 RANBP1 RBBP4 RBM14 RUVBL1 RUVBL2 TAGLN3 TCP1 TKT TPT1 TRIM28 USP14 XRCC5

Column: pone.0044228.s006.xls-Table_S2C_Day03-Day00-Gene_Symbol
Caption: developmental genes (Figure 1A). A total of 18567 DEG, derived from the ‘F statistics’ (**Table S2A**)  A) The F-statistics output for the time kinetic experiments. B to I). The T-statistics output for the time kinetic experiments.(XLS)  Click here for additional data file
Genes (523): ABAT ABCA1 ABHD12B ACADSB ACTA1 ACTA2 ACTG2 ADAM9 ADGRG2 ADGRG6 ADGRL1 ADGRL4 ADNP AIG1 AKAP7 ALDH1A3 ALKAL2 AMER2 ANKRA2 ANKRD1 ANKRD11 ANKRD36B ANXA1 ANXA2 ANXA3 ANXA4 ARID1A ARMCX4 ASCC3 ATP11A AUTS2 AXL B3GNT7 BAG2 BBS9 BCAT1 BCOR BNC1 BOD1L1 BPTF BRD1 BRD4 BST2 BTG3 C12orf75 C14orf132 C6orf141 CACHD1 CALD1 CAMK2D CAV1 CAV2 CAVIN4 CBR4 CCAR1 CCDC169 CCDC50 CCL26 CCN2 CCND2 CD44 CD59 CD99 CDH1 CDH13 CDKN1A CELSR2 CEP85L CER1 CFAP95 CH25H CHERP CHST2 CLASP2 CLTRN CMBL CNKSR3 COL11A1 COL12A1 COL5A2 COMMD3 CPEB2 CPEB4 CPNE8 CREB5 CREBBP CSAD CTTN CXCL12 CXCL14 CXCL5 CXCL6 CYSTM1 DACH1 DCX DDAH1 DDB2 DDI2 DIAPH2 DIDO1 DIPK1A DLK1 DLL1 DLX2 DNAJC6 DNER DPPA3 DPYSL3 DRAM1 DTNA E2F8 EAF2 EBI3 EDIL3 EDNRB EEIG2 EFS EIF4G3 ELMO1 ELMOD2 EMP3 EN2 ENPP2 EOMES EP300 EPHA7 ERBB2 ERBB3 ERICH5 FAM110C FAM162B FAM20A FAM229B FAS FBRSL1 FBXO11 FBXO22 FBXW2 FGFR1 FILIP1 FOXC1 FOXD1 FOXH1 FOXK1 FOXP1 FRAT2 FREM2 FRMD6 FTH1 FUS FZD10 FZD5 GABRA5 GABRB2 GAD1 GARIN1B GAS1 GASK1B GATA3 GATA6 GATAD2A GBE1 GDF15 GGH GLB1L3 GLI2 GLIPR1 GLRX GLS2 GLT8D2 GNA14 GNAS GNG11 GNG12 GOLGA8A GOLT1B GPBP1L1 GREB1 GREM1 GRHL3 HACD1 HDAC9 HERC5 HIC2 HIPK2 HIRA HNMT HNRNPA0 HNRNPD HNRNPM HS3ST3B1 HSDL2 HSPA13 HYCC1 IAH1 ICAM3 ID1 ID4 IGDCC4 IGFBP6 IGFBP7 IKBIP IL1A ING5 IRAK1BP1 IRX1 IRX3 ISL1 ITGB1 ITGB1BP1 ITPR2 ITPRID2 KATNBL1 KCNG3 KCNN2 KDELR3 KDM2A KIAA1549 KIF26A KITLG KLF4 KLHL14 KMT2A KMT2C KMT2E LAMP2 LARP6 LEFTY1 LEPR LGALS1 LGR5 LHX2 LINGO1 LIPA LMNB1 LOX LPCAT1 LRCH3 LY6K MAF MAFF MAGEH1 MAMDC2 MAML3 MAVS MBD6 MBOAT1 MCAM MCFD2 MCM9 MCTP1 MDC1 MDM2 MED21 MED25 MEGF10 MFAP3L MFAP5 MGARP MICB MIDN MIS18BP1 MME MPPED2 MRGPRF MRPS25 MSI2 MSL1 MSRB3 MYL7 MYL9 MYO10 MYOF N4BP2L2 NABP1 NASP NAV2 NCOA1 NCOR2 NDC1 NECAB1 NEFL NEFM NEK6 NETO1 NEXN NFATC2IP NMRK2 NNMT NOL4L NOX4 NPPB NQO1 NRDC NRG1 NRK NRXN3 NSMCE1 NT5E NTAN1 NTS OBSL1 OCIAD2 OGFRL1 PABPC1L PABPN1 PARM1 PARVA PCBP2 PCDH7 PCDH8 PDCD6 PDGFC PDLIM2 PDP1 PELI1 PER2 PFAS PHF10 PHLDA2 PIK3C2A PIPOX PKDCC PKIB PLAC8 PLCH1 PLK2 PPIC PPP1R14A PPP4R4 PPP6R3 PRKAG2 PRNP PRRC2C PRSS23 PSMD5 PTCH1 PTPN13 PTPRS PTX3 RAB11FIP3 RAB31 RAB38 RAI1 RASEF RASGRF2 RASGRP2 RBM15 RBMS3 RCAN1 RERE RFTN1 RFX4 RGS10 RGS20 RGS5 RIPOR2 RND3 RNF14 RNF144B ROBO1 RPAIN RPL31 RPS27L RRM2B S100A10 S100A4 S100A6 SALL1 SALL3 SAR1B SBF2 SBK1 SCAF11 SCAF4 SCNN1A SCRIB SDC2 SDHAF4 SDK2 SELENOP SEMA3C SEMA6D SERPINB6 SERPINE1 SERPINI1 SESN1 SETD1B SFRP1 SH3GL3 SHANK2 SHISA2 SHISA3 SLC1A1 SLC20A1 SLC25A30 SLC38A6 SLC4A7 SLC6A8 SLC9D1 SLITRK4 SMARCA4 SMC4 SNAP23 SOBP SORBS2 SORL1 SOX1 SOX11 SOX9 SP2 SP8 SPARC SPART SPATA18 SPEN SPG7 SPIN3 SPON1 SPP1 SRRM2 SRRT SRSF4 STAC STEAP1 STK17A STMN2 STOM STOX2 SULF2 SVIP SYNE2 SYTL2 SYTL5 TAC1 TACC2 TACSTD2 TAF15 TAF4 TAGLN TCAF1 TCEAL7 TCF3 TCF7L1 TCF7L2 TDRP TEK TES TET3 TEX14 TFAP2A TFPI TFPI2 TGFB1I1 TGIF2 THBS2 THSD7A THUMPD3 THY1 TIGAR TLE3 TM4SF1 TM4SF18 TM7SF3 TMEM131 TMEM158 TMEM178A TMEM267 TMEM40 TMEM47 TNFAIP6 TNFRSF10D TNFSF9 TNRC6C TNS3 TOB2 TOP6BL TOX3 TP53INP1 TPGS2 TRA2A TRERF1 TRIAP1 TRIM14 TRIM22 TRIM33 TTC28 TUBB6 UBE2D3 UFM1 UGCG UPP1 UQCRC2 USP42 VAMP4 VCAN VIM VPS35 VSNL1 WDR33 WIPI1 WSB1 YLPM1 YPEL5 ZBTB10 ZC3H4 ZCCHC14 ZCCHC7 ZDHHC11 ZFP36L2 ZIC2 ZMAT3 ZMIZ1 ZMYM2 ZNF117 ZNF207 ZNF37A ZNF462 ZNF512B ZNF589 ZNF638 ZNF785 ZNF91

Column: pone.0044228.s006.xls-Table_S2D_Day06-Day00-Gene_Symbol
Genes (1055): ABCA1 ABHD12B ACBD6 ACKR3 ACOT9 ACP3 ACSL1 ACTA1 ACTA2 ACTG2 ADAM33 ADAM9 ADAMTS18 ADAMTS3 ADCY2 ADGRL4 ADGRV1 ADM AFF4 AFP AGAP4 AIG1 AJUBA AKAP10 AKAP12 AKAP7 AKR1D1 ALDH1A3 ALDH7A1 ALDOA ALKAL2 ALMS1 AMER2 AMY2B ANAPC16 ANKRD1 ANKRD10 ANKRD12 ANKRD36 ANKRD36B ANKRD39 ANKRD6 ANXA1 ANXA2 ANXA3 ANXA4 ANXA5 APLNR APOA1 APOA2 ARHGAP29 ARHGEF10 ARID2 ARL4C ARMC8 ARRDC3 ASCC3 ASNS ASPM ASXL1 ASXL3 ATF7IP ATP1A2 ATP2B1 ATP2B4 ATP5F1C ATP6V0E1 ATP6V1C1 ATP8B1 ATRX AUTS2 AXL B2M B3GALNT2 BAG2 BAZ2B BBS9 BCAT1 BCL2L11 BCL6 BDNF BHLHE40 BICD1 BLVRA BMP5 BMPER BOC BOD1L1 BOK BPTF BRD10 BST2 BTG3 C12orf75 C16orf89 C17orf58 C6orf141 CADPS CALB1 CALD1 CAPG CAPN6 CARD10 CARD19 CARD8 CASP8 CAV1 CAV2 CAVIN1 CAVIN3 CAVIN4 CBFA2T2 CBR4 CBX3 CCAR1 CCDC152 CCDC169 CCDC18 CCL26 CCN1 CCN2 CCND2 CCNG2 CD109 CD44 CD59 CD9 CDC14B CDC42EP3 CDCA7 CDCA7L CDH1 CDH11 CDH13 CDH9 CDK13 CDKL3 CDKN1A CDKN1C CDKN2A CDR2 CELSR2 CEMIP2 CENPE CENPF CEP162 CEP290 CEP68 CEP85L CER1 CFAP95 CFLAR CGA CH25H CHAC2 CHD1L CHD9 CHST2 CHST7 CITED2 CLASP2 CLCN5 CLDN6 CLMB CMAS CMBL CNKSR3 CNMD CNN1 CNOT7 CNTN4 COBL COBLL1 COL11A1 COL12A1 COL3A1 COL4A6 COL6A3 COL9A3 COQ3 COTL1 CPEB2 CPED1 CPS1 CPSF6 CPT1A CREB5 CREBZF CRIM1 CSAD CSNK1A1 CSPG5 CTNNA2 CTSC CTTN CXCL5 CXCL6 CXCR4 CYP1A1 CYP1B1 CYP27C1 CYSTM1 DACH1 DACT1 DBT DCLRE1C DCN DCUN1D1 DCX DDAH1 DDB2 DDX17 DDX50 DDX59 DEGS1 DIAPH2 DIPK1A DKK1 DLG1 DLGAP4 DLK1 DLL1 DLX5 DMD DMXL2 DNAJB6 DNAJC24 DNAJC7 DNER DOCK5 DPPA3 DPY19L2 DRAM1 DSE DSP DTNA DUSP6 EAF2 EBF1 EBI3 ECSCR EDIL3 EDN1 EDNRA EDNRB EEF1A1 EEF1E1 EFHC1 EFNA5 EFNB2 EFS EGLN3 EIF2AK4 ELAVL2 ELK3 ELMO1 ELMOD1 ELOVL7 EMP3 EMX2 ENC1 ENPP1 ENPP2 EOGT EOMES EPAS1 EPB41L4B EPB41L5 EPDR1 EPHA3 EPHA4 EPM2AIP1 EPS15 EPS8L2 EPSTI1 ERBB4 ERICH5 ERP27 EWSR1 EXOC2 EYA1 F3 FABP3 FABP5 FABP7 FAM110C FAM161B FAM162B FAM169A FAM89A FANCM FAS FAXC FBN2 FBXL3 FBXO22 FBXW12 FDFT1 FDXR FGB FGF13 FGF2 FGFR1 FHL1 FHL2 FIGN FILIP1 FLRT2 FLRT3 FN1 FNTA FOXC1 FOXD1 FOXG1 FOXP2 FOXQ1 FREM1 FREM2 FRMD4A FRMD4B FRZB FSD1L FSTL1 FTH1 FUBP1 FUCA2 FUS FXN FYN FZD10 G3BP2 GABARAPL1 GABRA5 GABRB2 GABRB3 GABRP GAD1 GADD45B GAL GALNT3 GARIN1B GART GAS1 GATA3 GATA6 GATM GBE1 GCHFR GCLM GDF15 GEMIN6 GFM1 GFPT2 GLI3 GLIPR1 GLMN GLS2 GLT8D2 GLTP GMDS GNA14 GNAS GNG11 GNG12 GOLGA4 GOLGA8A GOLGA8B GOLT1B GPBP1L1 GPC3 GPC4 GPM6A GPM6B GPR137C GPR160 GPR176 GRB10 GREB1 GREB1L GREM1 GRHL1 GRHL3 GRK5 GSR GSTA4 GUCY1B1 GULP1 HACD1 HACL1 HAND1 HAPLN1 HAS2 HAUS2 HDAC8 HDAC9 HECTD2 HERC5 HEXB HEY1 HGF HK1 HMGA2 HNMT HNRNPA2B1 HNRNPD HNRNPDL HNRNPL HOXA9 HOXB3 HOXC6 HP1BP3 HS3ST1 HS6ST2 HSDL2 HSPA13 HYCC1 ICAM3 ID4 IER3 IFI16 IGDCC4 IGFBP3 IGFBP5 IGFBP6 IGFBP7 IKBIP IKZF2 IL1A IL6R INHBE IRX1 IRX3 IRX5 ISG15 ISL1 ITGA4 ITGB1 ITGB5 ITGB6 ITGB8 ITM2A ITM2B ITPR2 JAK1 JAZF1 JCAD KANK4 KANSL1 KANSL1L KAT2B KATNBL1 KBTBD8 KCNS3 KCNT2 KDM6A KLC1 KLHDC7A KLHL4 KLHL7 KLKB1 KMT2C KRT19 KYNU LACTB LAMA1 LAMB1 LARP1B LARP6 LARP7 LCK LCORL LEF1 LGALS1 LGALS8 LGI1 LGR5 LHX2 LIPA LIX1 LMNA LNX1 LOX LPL LRAT LRCH3 LRP2 LRRFIP1 LUM LY6K MAB21L2 MACF1 MAF MAFB MAFF MAGEH1 MAGI3 MAL2 MAMDC2 MAML3 MAP2 MAP2K7 MAP3K2 MAP4K4 MAPK1 MAPK13 MBD6 MBOAT1 MCAM MCC MCFD2 MCTP1 MDM2 ME1 MECOM MED17 MED31 MEIS1 MEIS2 MET METTL21A MFAP5 MGARP MICB MINDY1 MIS18BP1 MKLN1 MLLT3 MME MMRN1 MOCOS MORF4L2 MRAP2 MRGPRF MRPS25 MRS2 MSI2 MSRB3 MSX1 MSX2 MT1F MT1G MT1H MT1HL1 MT1X MT2A MTHFD1L MTHFD2L MTTP MYL7 MYL9 MYOF MZT2B N4BP2L2 NAA25 NAALAD2 NABP1 NACC2 NAIP NANOG NANOS1 NAP1L3 NAPEPLD NASP NBPF1 NBPF10 NCAM1 NDC1 NDUFAF7 NDUFS8 NECAB1 NEDD4L NEFL NEFM NETO1 NEUROD1 NEXN NF1 NFIB NHLRC2 NHLRC3 NIBAN1 NID2 NIN NKTR NLGN4X NLN NMRK2 NMT2 NMU NNMT NOX4 NPFFR2 NPNT NPPB NPR3 NQO1 NQO2 NR2F1 NR2F2 NR3C1 NRCAM NRDC NRK NRXN3 NSD1 NSG1 NT5E NTM NTRK2 NTS NUP153 OBSL1 OCIAD1 OCIAD2 OCLN ODF2 OGA OGFRL1 OLFM1 OLFM3 OPRK1 ORAI2 OSBPL10 P4HA2 PAAF1 PABPC1L PABPN1 PAK1 PAMR1 PAPSS2 PAQR5 PARM1 PARVA PAX3 PAX6 PCBP2 PCDH17 PCDH7 PCDH8 PCIF1 PCMTD1 PCNX2 PCOLCE2 PDCD6 PDE10A PDE4B PDE4C PDGFA PDGFRA PDLIM2 PDP1 PDPN PELI1 PELO PGAP1 PGF PGK1 PHC1 PHF10 PHF19 PHF20 PHLDA1 PHLDA2 PHLDB2 PIK3C2A PIK3R1 PILRB PIM2 PIP4P2 PIPOX PITPNC1 PITX2 PKDCC PKIB PLAAT1 PLAAT3 PLAGL1 PLAU PLK2 PLP1 PLPP1 PLS1 PLXNC1 PMAIP1 PNISR POGLUT2 POGZ POLI POLK POLR1B POLR1D POLR2J2 POLR3G POPDC3 POSTN POTEM POU3F2 POU5F1B PPA2 PPIC PPM1B PPP1R14A PPP1R2 PPP2R1B PPP2R3C PPP2R5C PPP4R4 PPP6R2 PPP6R3 PRDM1 PRDX2 PRKAG2 PRKCQ PRKD1 PRNP PROCR PROS1 PRP4K PRPF38B PRR11 PRRX1 PRSS23 PRTG PSMB8 PSMD5 PSME4 PSMG3 PSMG4 PSPH PTCH1 PTEN PTGR3 PTN PTPN13 PYCARD QKI QNG1 RAB11FIP3 RAB13 RAB18 RAB31 RAB34 RAB38 RAB40B RABGAP1L RAD54B RAI1 RAI14 RALGAPA2 RAPGEF5 RARRES2 RASAL2 RASEF RASGEF1A RASGRF2 RASGRP2 RASL11B RBBP4 RBBP6 RBIS RBM15 RBM25 RBP7 RCAN1 RECK REEP5 RETREG1 REV3L REXO2 RFLNB RFTN1 RFX4 RGS1 RGS10 RGS13 RGS20 RGS4 RGS5 RHOBTB3 RHOU RIOK3 RIPOR2 RND3 RNF125 RNF14 RNF144B RNF182 ROBO1 ROBO2 RPAIN RPL23 RPL35A RPS27L RRAGD RRAS2 RRM2B RSPO3 RSRP1 RSU1 RTKN2 RTN1 RTN4IP1 RUFY3 S100A10 S100A4 S100A6 SAMD4A SANBR SAR1B SBF2 SCAF11 SCAF4 SCGB3A2 SCO1 SCRG1 SCRN1 SCUBE3 SDC2 SDK2 SEC14L1 SELENOM SELENOP SEMA6D SENP7 SEPHS1 SERPINB6 SERPINE1 SERPINI1 SERTAD2 SETBP1 SETD1B SFPQ SFXN1 SH2B3 SHC1 SHFL SHISA2 SHROOM3 SIRAL2 SIX3 SKP2 SLC16A10 SLC17A5 SLC1A1 SLC20A1 SLC22A3 SLC25A27 SLC25A30 SLC27A2 SLC30A1 SLC35E1 SLC35E2B SLC35G2 SLC38A6 SLC40A1 SLC44A5 SLC5A3 SLC66A3 SLC9D1 SLCO3A1 SLFN5 SLITRK4 SLITRK6 SMAD4 SMAD6 SMAD9 SMIM3 SMS SMTNL2 SNAP23 SNRPA1 SNX25 SOAT1 SOBP SOCS2 SORBS2 SOS1 SOX1 SOX11 SOX6 SOX9 SP3 SP8 SPARC SPART SPATA18 SPG7 SPON1 SPP1 SPTLC2 SQSTM1 SREK1 SRPX SRSF4 SSR3 STAC STAMBPL1 STEAP1 STEAP2 STK17A STMN2 STOM STOX2 STXBP6 SULF1 SVIP SWAP70 SYNGR1 SYNJ1 SYT1 SYTL2 TAC1 TACSTD2 TAF15 TAF4B TAGLN TAGLN2 TASOR TBC1D9 TBX3 TCAF1 TCF12 TDRP TEAD4 TEK TENM4 TENT2 TES TET2 TEX14 TFAP2A TFAP2B TFDP2 TFPI2 TFRC TGFB1I1 TGFBR1 THAP2 THBS1 THSD7A THUMPD3 THY1 TIGAR TIMM8A TKT TLN1 TM4SF1 TM4SF18 TM7SF3 TMED5 TMEM178A TMEM220 TMEM267 TMEM40 TMEM47 TMEM64 TMTC2 TNFAIP6 TNFRSF12A TNFRSF19 TNFRSF21 TNFSF9 TNIK TNS3 TOP6BL TPBG TPM2 TPR TRA2A TRIAP1 TRIB1 TRIM22 TRIM33 TRIM6 TRIML2 TRMT13 TRNP1 TSPAN2 TSR1 TTC9 TUBB2A TUBB6 TXN TXNRD2 U2AF1 UBE2D3 UBE3B UBR5 UGCG UPP1 UQCRC2 URI1 USP34 USP44 UXS1 VAMP3 VAMP4 VCL VGLL3 VIM VLDLR VOPP1 VPS13C VTCN1 WDR17 WDR33 WIF1 WIPI1 WLS WNT5A WSB1 XPO1 XRCC2 XRCC5 YAP1 YKT6 ZBTB10 ZBTB35 ZC3H7B ZC3HAV1L ZCCHC10 ZCCHC7 ZDHHC11 ZEB1 ZEB2 ZFAND6 ZFHX3 ZFHX4 ZIC1 ZKSCAN1 ZMAT1 ZMAT3 ZMIZ1 ZMYM2 ZNF101 ZNF117 ZNF140 ZNF160 ZNF207 ZNF302 ZNF331 ZNF398 ZNF451 ZNF503 ZNF518A ZNF518B ZNF519 ZNF521 ZNF611 ZNF638 ZNF652 ZNF785 ZNF83 ZNF862 ZNF91

Column: pone.0044228.s006.xls-Table_S2E_Day09-Day00-Gene_Symbol
Genes (1273): A1BG AASS ABAT ABCA1 ABHD12B ACBD6 ACKR3 ACOT13 ACOT9 ACP3 ACSL4 ACTA1 ACTA2 ACTG2 ADAM33 ADAM9 ADAMTS1 ADAMTS18 ADAMTS3 ADAMTS9 ADGRG1 ADGRL4 ADGRV1 ADK ADM AFF4 AGAP4 AGO4 AGPAT4 AHNAK AIG1 AK3 AKAP10 AKAP7 AKR1D1 ALDH1A1 ALDH1A3 ALDH7A1 ALDOA ALKAL2 ALMS1 ALPK2 ALPK3 AMER2 AMIGO2 AMY2B ANAPC16 ANGPT1 ANGPT2 ANKRD1 ANKRD10 ANKRD12 ANKRD36 ANKRD36B ANKRD39 ANKRD6 ANXA1 ANXA2 ANXA3 ANXA4 ANXA5 ANXA7 APCDD1 APLNR APOA1 APOA2 APOB APOBEC3B AQP1 AQP3 ARHGAP28 ARHGAP29 ARHGAP6 ARID1A ARID2 ARID5B ARK2C ARL17B ARL4C ARMC8 ARRDC3 ASCC3 ASCL1 ASH1L ASXL1 ASXL3 ATAD2B ATF7IP ATL3 ATP1A2 ATP2B1 ATP2B4 ATP5F1C ATP5MG ATP6V0E1 ATP6V1C1 ATP7B ATP8B1 ATRX AUNIP AUTS2 AXL B2M B3GALNT2 BACH2 BAG2 BAMBI BAZ2B BBS9 BCAT1 BCHE BCKDHB BCL6 BDNF BEND4 BHLHE40 BICD1 BLVRA BLVRB BMP4 BMP5 BMPER BMPR2 BOC BOD1L1 BOK BPTF BRD10 C12orf75 C14orf132 C16orf89 C17orf58 C1GALT1 C21orf91 C2orf68 CAAP1 CADPS CADPS2 CALB1 CALD1 CAPN6 CARD10 CARD8 CASP8 CASZ1 CAV1 CAV2 CAVIN1 CAVIN3 CBFA2T2 CBR4 CBX3 CCAR1 CCDC152 CCDC169 CCKBR CCL26 CCN1 CCN2 CCND1 CCND2 CCNG2 CCNL2 CD109 CD24 CD44 CD59 CD9 CDC14B CDC37L1 CDCA7L CDH1 CDH11 CDH13 CDK13 CDKN1A CDKN1C CDKN2A CDR2 CDS1 CDYL CEBPD CELSR2 CEMIP2 CENPE CEP162 CEP290 CEP68 CEP85L CER1 CFAP95 CFLAR CGA CH25H CHAC2 CHD1L CHD7 CHD9 CHN2 CHST2 CHST7 CLASP2 CLC CLCN5 CLDN6 CMBL CMC1 CNIH4 CNKSR3 CNMD CNN1 CNOT7 CNR1 CNTN4 COBLL1 COL11A1 COL12A1 COL15A1 COL1A1 COL21A1 COL27A1 COL2A1 COL3A1 COL4A6 COL5A1 COL6A1 COL6A3 COL9A3 COLEC12 COQ3 COTL1 COX16 CPEB2 CPED1 CPS1 CPSF6 CREB3L2 CREB5 CREBBP CREBL2 CREBZF CREM CSAD CSNK1A1 CSPG5 CTH CTNNA2 CTSC CTTN CXCL5 CXCL6 CXCR4 CXXC4 CYP1A1 CYP1B1 CYP27C1 CYSTM1 DACH1 DACT1 DBT DCLK1 DCN DCPH1 DCUN1D1 DCX DDAH1 DDB2 DDX17 DDX50 DDX59 DEGS1 DENND1B DESI2 DIAPH2 DIPK1A DKK1 DLC1 DLG1 DLGAP4 DLK1 DLL1 DLX2 DMAC2L DMD DMXL2 DNAJA2 DNAJB6 DNMT3B DOCK5 DPH5 DPH6 DPPA4 DPY19L2 DRAM1 DSC3 DSE DSP DTD1 DTNA EAF2 EBF1 EBF3 EBI3 ECSCR EDIL3 EDN1 EDNRA EDNRB EEF1A1 EFHC1 EFNA1 EFNA5 EFNB2 EFS EGLN3 EIF2AK4 EIF3C EIF4G3 ELK3 ELL2 ELMOD1 ELOC ELOVL7 EMB EMP3 EMX2 ENC1 ENPP1 ENPP2 ENTPD4 EOGT EOMES EPAS1 EPB41L4B EPB41L5 EPDR1 EPHA3 EPHA4 EPM2AIP1 EPSTI1 ERBB4 ERICH5 ERP27 ESRP1 EXOC2 EYA1 F2RL1 FABP1 FABP3 FABP5 FABP7 FAM110C FAM124A FAM161B FAM162B FAM169A FAM20A FAM221A FAM89A FARP1 FAS FAXC FBLN1 FBN2 FBRSL1 FBXL3 FBXO2 FBXO22 FBXW12 FDFT1 FDXR FGB FGF13 FGF2 FGF9 FGFR1 FGFR2 FGG FHL1 FHL2 FIBIN FIGN FILIP1 FLRT2 FLRT3 FMNL2 FMO1 FN1 FNIP2 FOSL2 FOXC1 FOXD1 FOXD3 FOXF1 FOXG1 FOXK1 FOXP2 FOXQ1 FREM1 FREM2 FRMD4A FRMD4B FRZB FSD1L FSTL1 FTH1 FUS FXN FXYD5 FYB2 FYN FZD10 FZD3 G3BP2 GAB1 GABARAPL1 GABRA5 GABRB2 GABRB3 GABRP GAD1 GADD45B GAL GALNT3 GAP43 GARIN1B GAS1 GATA3 GATA6 GATM GBE1 GCLM GDF15 GFM1 GFPT2 GHR GLI3 GLIPR1 GLMN GLS2 GLT8D2 GLTP GMDS GNA14 GNAS GNG11 GNG2 GOLGA4 GOLGA8A GOLGA8B GOLT1B GPBP1L1 GPC3 GPC4 GPM6A GPM6B GPR137C GPR160 GPR161 GPR176 GREB1 GREB1L GREM1 GRHL1 GRHL3 GRIP1 GRK5 GRP GSR GSTA4 GUCY1A1 GUCY1B1 GULP1 HACD1 HACL1 HAND1 HAPLN1 HAS2 HAUS2 HCCS HDAC8 HDAC9 HECTD2 HECW2 HERC5 HEXB HEY1 HGF HIC2 HIPK2 HLA-B HLA-DPB1 HMGA2 HNMT HNRNPA2B1 HNRNPA3 HNRNPC HNRNPD HNRNPDL HNRNPL HOPX HOXA2 HOXB2 HOXB3 HOXB6 HP1BP3 HPRT1 HS3ST1 HS3ST3B1 HSDL2 HSPA13 HSPA2 HSPA9 HTATIP2 HYCC1 ICA1 ICAM3 IDO1 IFI16 IGDCC4 IGFBP3 IGFBP5 IGFBP6 IGFBP7 IKBIP IKZF2 IL1A IL6ST INHBE IQGAP2 IRX1 IRX3 IRX5 ISG15 ISL1 ISM1 ITGA4 ITGA9 ITGB1 ITGB5 ITGB6 ITGB8 ITM2A ITM2B ITPR2 JARID2 JAZF1 JCAD JPH1 KANK4 KANSL1 KANSL1L KAT2B KATNBL1 KBTBD8 KCNS3 KCTD12 KCTD14 KDM6A KIAA1549 KIFAP3 KLC1 KLHDC7A KLHL4 KLHL7 KLKB1 KMT2C KMT2E KRT19 KYNU L1TD1 LACTB LACTB2 LAMA1 LAMB1 LARP1B LARP6 LAYN LCK LCORL LEF1 LGALS1 LGALS8 LGI1 LGR5 LHX2 LIFR LIMCH1 LIPA LIPG LITAF LIX1 LMNB1 LMO3 LNX1 LPL LPP LRAT LRCH3 LRP1B LRP2 LRP4 LRRFIP1 LRRN3 LRRN4 LUM LY6K MAB21L1 MAB21L2 MACF1 MACROH2A1 MAF MAFB MAFF MAGED1 MAGEH1 MAGI3 MAL2 MAMDC2 MAML3 MAP2 MAP2K7 MAP3K2 MAP4K4 MAP7 MAPK1 MARCKS MATCAP2 MATR3 MAVS MBD6 MBNL2 MBOAT1 MCAM MCC MCFD2 MCTP1 MCUB MDC1 MDM2 MDP1 ME1 MECOM MED14 MEIS1 MEIS2 MERTK MET METTL21A METTL8 MFAP3L MFAP5 MGARP MGP MICA MICB MIS18BP1 MKKS MKLN1 MLLT3 MME MMRN1 MOCOS MORF4L2 MPPED2 MPZL1 MRAP2 MRGBP MRGPRF MRPL30 MRPL50 MRS2 MSI2 MSL1 MSRB3 MSX1 MSX2 MT1X MTFR2 MTHFD1L MTTP MYL9 MZT2B N4BP2L2 NAA25 NAALAD2 NABP1 NACC2 NAIP NANOG NANOS1 NAP1L2 NAP1L3 NAPEPLD NASP NAV1 NBPF1 NBPF10 NCAM1 NCOA6 NDC1 NDUFAF7 NDUFS8 NECAB1 NEDD4L NEDD9 NEFL NEFM NETO1 NEUROD1 NEXN NF1 NFE2L3 NFIB NHLRC3 NIBAN1 NID2 NIN NIP7 NIPBL NKTR NLGN4X NLN NLRP2 NMI NMRK2 NMT2 NMU NNMT NOL4L NPFFR2 NPNT NPPB NPR3 NQO1 NQO2 NR2F1 NR2F2 NR3C1 NRBF2 NRCAM NRDC NRIP3 NRK NRP1 NRXN3 NSD1 NSD2 NSG1 NT5E NTRK2 NTS NUP153 OBSL1 OCIAD1 OCIAD2 OCLN ODAM ODF2 OGA OGFRL1 OLFM1 OLFML3 ONECUT2 OSBPL10 OTUD6B PABPC1L PABPN1 PAK1 PAMR1 PAPSS2 PAQR5 PAQR8 PAX3 PAX6 PAXBP1 PCBP2 PCDH17 PCDH7 PCDH8 PCDH9 PCIF1 PCMTD1 PCNX2 PCOLCE2 PCYT1B PDCD4 PDCD6 PDE10A PDE4C PDGFA PDGFRA PDLIM2 PDP1 PDPN PDS5B PDZRN3 PELI1 PER2 PEX7 PGAP1 PGF PGK1 PHC1 PHF10 PHF19 PHF20 PHF20L1 PHLDA1 PHLDA2 PHLDB2 PIK3C2A PIK3R1 PILRB PIM2 PIP4P2 PIPOX PITPNC1 PITX2 PKDCC PKIB PLAAT1 PLAAT3 PLAAT5 PLAC8 PLAGL1 PLAU PLK2 PLP1 PLPP1 PLS1 PLSCR1 PLXNA2 PLXNC1 PMAIP1 PNISR PNO1 POGLUT2 POGZ POLI POLR1B POLR1D POLR2J2 POLR3G POPDC3 POSTN POTEM POU3F2 POU5F1B PPA2 PPM1B PPP1R14A PPP2R1B PPP2R3C PPP2R5C PPP4R4 PPP6R2 PPP6R3 PRDM1 PRDX2 PRDX4 PRKAG2 PRKAR2B PRKCQ PRKD1 PRNP PROCR PROS1 PRPS2 PRRG1 PRRX1 PRSS23 PRTG PSMB10 PSMB8 PSMD5 PSME4 PSMG3 PSMG4 PTCH1 PTEN PTGR3 PTN PTPN13 PTPRD PURB PYCARD QKI QNG1 RAB11FIP3 RAB13 RAB18 RAB34 RAB38 RABGAP1L RAD54B RAI1 RAI14 RALA RAPGEF5 RARRES2 RASAL2 RASEF RASGEF1A RASGRF2 RASGRP2 RASL11B RBBP4 RBBP6 RBIS RBM15 RBM25 RBM3 RBP7 RECK RELN RERE RERG REV3L REXO2 RFLNB RFTN1 RFTN2 RFX4 RGS1 RGS10 RGS13 RGS4 RHOBTB3 RHOU RIN2 RIOK3 RIPOR2 RNASET2 RNF125 RNF138 RNF144B ROBO1 ROBO2 RPAIN RPL23 RPL35A RPS27L RRAGD RRAS2 RRM2B RSPO2 RSPO3 RSRP1 RSU1 RTN1 RTN4IP1 RUFY3 S100A4 S100A6 SAP30L SAR1B SATB1 SBF2 SCAF11 SCAF4 SCD5 SCGB3A2 SCN3A SCRG1 SCRN1 SCUBE3 SDC2 SDHAF3 SDHAF4 SDK2 SEC24D SELENOM SELENOP SEMA5A SEMA6D SENP7 SEPHS1 SERPINE1 SERPINI1 SERTAD2 SETBP1 SETD1B SFPQ SFXN1 SGMS1 SH2B3 SHC1 SHFL SHISA2 SHISA3 SHOX2 SIPA1L2 SIRAL2 SIX1 SIX3 SKP2 SLC16A1 SLC16A10 SLC16A14 SLC17A5 SLC17A6 SLC18B1 SLC1A1 SLC1A2 SLC20A1 SLC22A3 SLC25A27 SLC25A30 SLC35E1 SLC35E2B SLC35G2 SLC38A6 SLC40A1 SLC44A5 SLC5A3 SLC66A3 SLCO3A1 SLCO4C1 SLFN5 SLIT2 SLITRK6 SLN SMAD6 SMAD9 SMIM3 SMPDL3A SMPDL3B SMS SMTNL2 SNAI2 SNAP23 SNRPA1 SNX25 SOBP SORBS2 SOS1 SOX1 SOX11 SOX17 SOX6 SOX9 SP3 SP8 SPAG9 SPARC SPARCL1 SPEN SPG7 SPON1 SPP1 SQSTM1 SREK1 SRPX SRRM2 SRSF4 SSR3 SST ST3GAL6 ST6GALNAC5 ST8SIA1 ST8SIA2 ST8SIA4 STAC STC1 STEAP1 STEAP2 STK17A STK38 STOM STOX2 STXBP6 SULF1 SUPT7L SWAP70 SYNE2 SYNGR1 SYNJ1 SYT1 SYT4 SYTL2 TAC1 TACSTD2 TAF15 TAF4B TAGLN TAGLN2 TASOR TBC1D9 TBX3 TCAF1 TCF12 TCF4 TDO2 TDRKH TDRP TEAD1 TEAD4 TEK TENM4 TENT2 TENT5B TERF1 TES TET2 TEX14 TFAP2A TFAP2B TFB1M TFDP1 TFDP2 TFPI2 TFRC TGFB1I1 TGFBR1 TGFBR3 THAP2 THBD THBS1 THSD7A THUMPD3 THY1 TIGAR TIMM8A TIMP4 TKT TLCD1 TLN1 TM2D2 TM4SF1 TM4SF18 TM7SF3 TMA16 TMED5 TMEM131 TMEM170B TMEM178A TMEM220 TMEM267 TMEM40 TMEM47 TMEM64 TMEM88 TMTC2 TNFAIP3 TNFAIP6 TNFRSF12A TNFRSF19 TNFRSF21 TNFSF9 TNRC6C TNS3 TOM1L1 TOP6BL TPBG TPD52 TPM2 TPR TRA2A TRIB1 TRIM22 TRIM33 TRIM6 TRIML2 TRMT13 TRMT9B TRNP1 TRPC4 TRPM7 TSHZ1 TSPAN18 TSPAN2 TSPO TTC28 TTC3 TTR TUBB2A TUBB6 TXN TXNRD2 TYRP1 U2AF1 UBE2D3 UBE3B UBR5 UGCG UGGT2 UGP2 UGT8 UNC5D UPP1 UQCRC2 USO1 USP34 USP44 USP47 USP53 UTP15 UXS1 VAMP4 VASH2 VCL VGLL3 VLDLR VOPP1 VPS13C VSNL1 VTCN1 WDR17 WDR33 WIF1 WIPF1 WIPI1 WLS WNT3 WNT5A WSB1 XPO1 XRCC5 XTBD1 YAP1 YLPM1 YPEL1 YPEL2 ZBTB10 ZBTB18 ZBTB3 ZBTB35 ZC3H7B ZC3HAV1L ZCCHC10 ZCCHC7 ZDHHC11 ZEB1 ZEB2 ZFAND6 ZFHX3 ZFHX4 ZFP36L1 ZFP42 ZFPM2 ZFYVE16 ZHX1 ZIC1 ZKSCAN1 ZMIZ1 ZMYM2 ZNF101 ZNF117 ZNF140 ZNF160 ZNF207 ZNF331 ZNF37A ZNF398 ZNF503 ZNF514 ZNF516 ZNF518A ZNF518B ZNF519 ZNF521 ZNF57 ZNF611 ZNF638 ZNF664 ZNF703 ZNF785 ZNF814 ZNF83 ZNF862 ZNF91 ZXDC
